Paper: PMC4649668
Gene lists read by software from the paper's tables and supplementary files (Rummagene). Names were converted to human gene symbols, whatever the organism studied; row order is not kept.

Column: srep16888-s11.xls-S11-Table_S11_Primers_for_RT-PCR
Caption: Supplementary Table 11
Genes (10): AGTR2, ARG1, ATF3, CDKN1A, ELF3, FGF2, GAP43, JUN, SMAD1, STAT4
